Paper: PMC6537361
Gene lists read by software from the paper's tables and supplementary files (Rummagene). Names were converted to human gene symbols, whatever the organism studied; row order is not kept.

Column: 12863_2019_751_MOESM1_ESM.xlsx-工作表1-Unnamed_1
Caption: Primer Premier 5.0 and Oligo 7.0 softwares based on the genomic sequences of the **1**  Table S1. Primers used for pooled DNA sequencing for the 24 indels. (XLSX 42 kb)
Genes (11): ACSBG2, ANGPT1, CENPE, FCGR2B, MAP3K1, NFKB2, NLK, RETSAT, SLC30A2, TBC1D1, UGDH
